Paper: PMC3506907
Gene lists read by software from the paper's tables and supplementary files (Rummagene). Names were converted to human gene symbols, whatever the organism studied; row order is not kept.

Column: gm340-S7.XLS-literature-TF-symbol; gm340-S7.XLS-TFBS-tf_1; gm340-S5.TXT--TF-symbol
Caption: data sources, we found prior evidence for 93 of our predicted interactions (Additional file **7**)  Additional file 7Literature and TFBS evidence for predicted interactions. Validations of predicted interactions in normal and ovarian cancer network inferred using SIRENE  Click here for file
Genes (5): HOXB7, E2F1, PGR, NFKB1, SP3

Column: gm340-S7.XLS-literature-TG-symbol; gm340-S5.TXT--TG-symbol
Genes (176): TYRP1, TPI1, CNTN1, HBB, MCM5, ASS1, PRRX1, RNF128, HSD17B2, HEXB, ARID4A, CTSB, TAF1C, C4BPB, LYPLAL1, TNF, BLM, FGF8, NTNG1, SCML1, PKD1L1, MMP7, C9orf72, SMAD6, PTPN13, CCR7, SCTR, SLC2A1, FGF2, AMD1, ADAM8, NT5E, KDR, STAR, CHGA, RFX2, PAPSS2, CYP27B1, MDK, ITGA2, PROS1, SLC25A21, GUCY1B1, HOXA5, TGM1, NTS, SNRPE, GZMB, CRABP2, FOXM1, TFPI2, CAV1, CCNB1, CENPF, HBA1, S100A8, AKR1C3, NEFH, CTSO, DPYD, PGR, NRXN3, MNDA, AMHR2, TGFBR2, EDNRB, DACH1, DKK1, MAP3K8, FPGT, FOLR3, FPGS, ITGAV, SYT1, BST1, FGF13, INPPL1, SMARCA1, USP25, HOOK1, CDK6, SST, KIF4A, MMP28, COL4A1, VIM, RECQL4, RAD51, TTK, HOXB4, BIRC5, PRKAR1A, MCAM, MAOB, SATB1, OGN, IMPDH2, C3, HMGA2, ODC1, STX11, PLA2G4A, COL18A1, ATM, FOXH1, SNAI2, FLG, S100A4, OAT, BCLAF1, NPY, EZH2, COL6A3, ALDH1A3, NUDT6, THBD, ARPC5L, CDC7, GNAI1, SESN1, PMP22, SOX11, WBP4, FGL2, BDKRB1, EEF1A1, AURKB, CLK1, PDPN, SP3, MAGEA4, ELF3, ADAMTS3, LAMB1, JAK3, MAT2A, F3, MEF2C, AGA, REV3L, NPY1R, RAD54L, COL9A1, XDH, BCHE, TIMP3, MET, CCNA2, ADAMTS14, CALB2, BTG1, BGN, CENPE, CDK7, CRYZ, SCGB2A1, SOCS2, IFI16, IGFBP2, LIFR, HLF, BIK, UHRF1, SLC1A3, HEY2, PTHLH, AOX1, HPSE, ID2, GHR, BMP4, NFKB1, UCP2, C21orf58, HOXB7, PDGFRA

Column: gm340-S7.XLS-TFBS-target_gene_1
Genes (174): JAK3, SESN1, DACH1, IMPDH2, GHR, ASS1, USP25, MCM5, UHRF1, OGN, INPPL1, BMP4, AURKB, ITGAV, PROS1, CRABP2, WBP4, SCTR, SOX11, OAT, RNF128, ALDH1A3, SMARCA1, ARID4A, RAD51, BDKRB1, ARPC5L, SLC2A1, SNAI2, MAGEA4, LYPLAL1, HOOK1, PMP22, C4BPB, PRKAR1A, MDK, AOX1, THBD, BTG1, AMD1, EEF1A1, COL4A1, SP3, CDC7, COL9A1, GNAI1, BST1, BCHE, VIM, CDK6, RFX2, RECQL4, SLC25A21, BIK, MMP7, ODC1, SNRPE, SYT1, TGFBR2, BLM, SOCS2, NFKB1, PKD1L1, C21orf58, CALB2, FGF2, TNF, PLA2G4A, HBB, PTPN13, STX11, C3, HSD17B2, HOXA5, BGN, GZMB, NUDT6, CNTN1, TPI1, MET, NTNG1, SCGB2A1, FPGS, BCLAF1, FPGT, SCML1, BIRC5, MCAM, CAV1, SST, IGFBP2, IFI16, HOXB4, MEF2C, ADAM8, FOLR3, TAF1C, TTK, TYRP1, C9orf72, HPSE, ATM, F3, TIMP3, S100A8, ID2, ELF3, CCNA2, XDH, PTHLH, FOXH1, CRYZ, CENPF, HOXB7, SATB1, ADAMTS14, DKK1, TGM1, AGA, NRXN3, AMHR2, LIFR, HEY2, CENPE, AKR1C3, ITGA2, SMAD6, CYP27B1, NEFH, HEXB, CTSB, COL6A3, MAOB, PAPSS2, NPY, PDPN, CCR7, MAP3K8, COL18A1, ADAMTS3, CLK1, EDNRB, PRRX1, LAMB1, PDGFRA, HMGA2, KDR, NTS, CCNB1, RAD54L, MNDA, DPYD, SLC1A3, FGF8, FGF13, PGR, REV3L, CTSO, EZH2, UCP2, STAR, GUCY1B1, FOXM1, CHGA, MAT2A, NT5E, NPY1R, CDK7, FLG, HLF, S100A4, TFPI2, FGL2, KIF4A

Column: gm340-S9.TXT--TG-symbol
Caption: Tothill et al. [48]. The inferred ovarian cancer GRN is provided as Additional file **9**  Additional file 9Ovarian cancer GRN inferred using a second, independent dataset. Ovarian cancer GRN inferred using SIRENE. Expression data from 158 serous ovarian adenocarcinoma patients were extracted from Tothill et al. [48]  Click here for file
Genes (144): SP3, FPGT, UHRF1, BTG1, THBD, COL6A3, CCNB1, MAP3K8, GUCY1B1, MET, SLC1A3, SATB1, ODC1, MAT2A, SLC2A1, TIMP3, HOXB7, TGFBR2, HPSE, MDK, FGF8, AMD1, SNRPE, ITGAV, CENPF, SLC25A21, ASS1, HSD17B2, F3, IFI16, HOOK1, SCML1, BST1, AURKB, LAMB1, COL18A1, CALB2, CTSB, BDKRB1, BGN, FPGS, COL9A1, CCNA2, PTPN13, OAT, SMARCA1, NRXN3, SST, LIFR, CDK6, ELF3, SOD2, NTNG1, REV3L, VARS2, CTSO, AKR1C3, TFPI2, FGF2, PGR, C4BPB, UGT2B17, ZIC1, MCAM, ARID4A, ATM, FGL2, ID2, COL4A1, IL7, HBB, KDR, FOLR3, ALDH1A3, HSD11B1, PMP22, CAV1, PDGFRA, DPYD, PRRX1, STAR, SMAD6, HLF, JUP, NEFH, FOXM1, GHR, PKD1L1, MAOB, PTHLH, SNAI2, IGFBP2, AOX1, PTX3, PDPN, BIRC5, SYT1, CCR7, NT5E, BMP4, C3, PAPSS2, UCP2, GSTP1, CDK7, NUDT6, TGM1, CLK1, FOXH1, GATA5, PLA2G4A, NPY1R, C9orf72, MAGEA4, AGA, SCTR, VIM, INPPL1, BCHE, ADAMTS3, CYP21A2, SESN1, EZH2, HOXB4, HOXA5, CHGA, FGF13, NPY, KIF4A, BCLAF1, PROS1, OGN, SCGB2A1, S100A8, BLM, EEF1A1, HMGA2, TNF, CDC7, CYP27B1, HEY2, NFKB1, CNTN1, EXO1

Column: gm340-S10.XLS-Sheet2-Unnamed_1
Caption: our network are targeted by at least one anticancer drug (Figure 6; Additional file **10**)  Additional file 10Druggability analysis results. Genes and anti-cancer drugs interaction matrix obtained from the druggability analysis of all target genes in the ovarian GRN. The analysis was conducted using CancerResource webtool and database  Click here for file
Genes (6): BIRC5, IGFBP2, PGR, FGF2, ASS1, TIMP3

Column: gm340-S10.XLS-Sheet2-Unnamed_2
Genes (7): MAP3K8, F3, TYRP1, KDR, TNF, TFPI2, NFKB1

Column: gm340-S10.XLS-Sheet2-Unnamed_3
Genes (8): MET, PMP22, ID2, NT5E, PTHLH, ALDH1A3, CAV1, XDH

Column: gm340-S10.XLS-Sheet2-Unnamed_4
Genes (8): S100A8, E2F1, S100A4, SMARCA1, MMP7, SMAD6, DKK1, NEFH

Column: gm340-S10.XLS-Sheet2-Unnamed_5
Genes (8): DPYD, SP3, SATB1, GHR, MAOB, INPPL1, NT5E, THBD

Column: gm340-S10.XLS-Sheet2-Unnamed_6
Genes (7): AURKB, CCNB1, SST, MAT2A, CDK7, FGF13, CENPE

Column: gm340-S10.XLS-Sheet2-Unnamed_7
Genes (7): PTHLH, CDK6, CCNA2, BCHE, TTK, MDK, CRABP2

Column: gm340-S10.XLS-Sheet2-Unnamed_8
Genes (6): EZH2, IMPDH2, PDGFRA, SESN1, CALB2, DPYD

Column: gm340-S10.XLS-Sheet2-Unnamed_9
Genes (7): AMHR2, BTG1, REV3L, LIFR, ATM, ARID4A, SOCS2

Column: gm340-S10.XLS-Sheet2-Unnamed_10
Genes (6): MCM5, CRYZ, SP3, LAMB1, FPGS, TPI1

Column: gm340-S10.XLS-Sheet2-Unnamed_11
Genes (7): EDNRB, SLC2A1, VIM, PRRX1, CDC7, TGFBR2, ITGA2

Column: gm340-S10.XLS-Sheet2-Unnamed_12
Genes (7): PLA2G4A, RAD51, PRRX1, TGM1, AMD1, LAMB1, CTSB

Column: gm340-S10.XLS-Sheet2-Unnamed_13
Genes (7): OAT, FOLR3, IFI16, CCR7, BST1, SCTR, CYP27B1

Column: gm340-S10.XLS-Sheet2-Unnamed_14
Genes (5): HBA1, ODC1, PROS1, COL18A1, GZMB
